Paper: PMC7618310 (part 3 of 7)
Gene lists read by software from the paper's tables and supplementary files (Rummagene). Names were converted to human gene symbols, whatever the organism studied; row order is not kept.

Column: EMS209392-supplement-Table_S3.xlsx-WT_CAP_1-Gene_name
Genes (645): A2M, ACACA, ACTB, ACTG2, ACTR1A, AKAP9, AKIP1, AKNA, ALB, ALMS1, ANKRD26, ANXA1, ARCN1, ARG1, ARGLU1, ARRB2, ATAD2, ATG2A, ATP5F1A, ATP5MK, ATRX, AURKA, AURKB, AZGP1, BAG2, BANF1, BAZ1B, BCLAF1, BICD1, BICD2, BIRC6, BLMH, BMP1, BOP1, BTRC, C1orf35, C2CD3, C4orf54, CALM1, CAMK2D, CAMSAP3, CAPZA1, CASP14, CAT, CBX1, CBX3, CBX5, CBY1, CCDC102A, CCDC112, CCDC138, CCDC14, CCDC15, CCDC171, CCDC18, CCDC34, CCDC59, CCDC61, CCDC77, CCHCR1, CCNB1, CCP110, CCSAP, CCSER2, CCT2, CCT6A, CCT8, CDC14A, CDCA8, CDK5, CDK5RAP2, CDSN, CENPE, CENPV, CEP104, CEP112, CEP120, CEP128, CEP131, CEP135, CEP152, CEP162, CEP164, CEP170, CEP170B, CEP19, CEP192, CEP20, CEP250, CEP290, CEP295, CEP350, CEP41, CEP43, CEP44, CEP55, CEP57, CEP57L1, CEP63, CEP68, CEP70, CEP72, CEP76, CEP78, CEP83, CEP85, CEP85L, CEP89, CEP95, CEP97, CETN2, CETN3, CFAP20DC, CFAP410, CFAP97, CFL1, CHMP2A, CIBAR1, CKAP5, CKMT1A, CLASP1, CLASP2, CNTLN, CNTRL, CNTROB, COG3, COPA, COPB2, COPE, CP, CPAP, CPQ, CPVL, CRBN, CROCC, CSNK1A1, CSNK1E, CSPP1, CSTA, CUL1, CUL4A, CUL4B, DBN1, DCAF7, DCD, DCP1A, DCP1B, DCTN1, DCTN2, DDB1, DDX10, DDX17, DDX18, DDX21, DDX24, DDX27, DDX3X, DDX41, DDX5, DDX6, DEPDC1B, DHPS, DKC1, DNAH8, DNAJA1, DNAJB6, DNTTIP2, DPP4, DPP7, DPPA4, DSC1, DSG1, DSP, DYNLL1, DZIP1, DZIP1L, EDC3, EDC4, EEF1A1, EEF2, EFCAB11, EIF4A1, EIF5A, EIF6, EMD, ENO1, EPB41L5, ERH, EXPH5, FAH, FAM117B, FAM161A, FAU, FBF1, FBL, FBXW11, FLG, FLG2, FLNA, FLNB, FLNC, FMR1, FN3K, FOXK2, FTSJ3, FXR1, FXR2, GAPDH, GIPR, GLYR1, GNAT1, GNB3, GNL3, GOLGA3, GTF2A2, GTPBP4, H1-2, H2AC20, H2AC21, H2AC4, H2AZ1, H2BC11, H2BC12, H3C1, HASPIN, HAUS1, HAUS2, HAUS3, HAUS4, HAUS5, HAUS6, HAUS7, HAUS8, HBB, HERC2, HMGA2, HMMR, HNRNPA1, HNRNPA2B1, HNRNPA3, HNRNPAB, HNRNPC, HNRNPD, HNRNPF, HNRNPH1, HNRNPK, HNRNPL, HNRNPM, HNRNPU, HNRNPUL1, HNRNPUL2, HOXB4, HRNR, HSBP1, HSP90AA1, HSP90AB1, HSPA1A, HSPA5, HSPA8, HSPA9, HSPB1, HSPD1, HSPH1, HYLS1, IFFO1, IKZF5, IMMT, IMPDH2, INCENP, IQCB1, IQCC, IRAK1BP1, JUP, KATNIP, KIAA0586, KIAA0753, KIAA1328, KIF22, KIF24, KIF27, KIF2A, KIF2C, KIF5B, KIF7, KIFC3, KIZ, KMT2A, KNOP1, KPNA2, KRT1, KRT10, KRT13, KRT14, KRT16, KRT17, KRT2, KRT3, KRT4, KRT5, KRT6A, KRT6C, KRT71, KRT77, KRT78, KRT80, KRT9, LMNA, LMNB1, LRP1, LRRC40, LRRC45, LRRCC1, LSM14A, LSR, LUZP1, LYZ, MACROH2A1, MAD2L1, MAGED1, MAP7D1, MAP7D3, MAP9, MARCHF7, MATR3, MCCC1, MCRS1, MDH2, MGAM, MIB1, MIIP, MINK1, MKI67, MLF2, MPHOSPH9, MRPL24, MRPL47, MRPS18B, MRPS22, MRPS26, MRPS6, MTHFD2, MYH1, MYL6, MYO10, MYPOP, MZT1, MZT2A, MZT2B, NAT10, NDE1, NDEL1, NEDD1, NEK1, NEK2, NEURL4, NIFK, NIN, NKAP, NLN, NME1, NME7, NOL6, NONO, NOP53, NOP56, NOP58, NPHP4, NPM1, NUCLEOLIN, NUP155, NUP160, NUP188, NUP205, NUP210, NUP214, NUP35, NUP62, NUP88, NUP98, NUSAP1, ODF2, ODF2L, OFD1, OTX2, PARP1, PC, PCBP1, PCBP2, PCCA, PCM1, PCMT1, PCNT, PDE2A, PDIA6, PELO, PFKP, PFN1, PGAM4, PGAM5, PGK1, PHGDH, PHIP, PIBF1, PIDD1, PIP, PKM, PLK1, PLK4, PNMA2, POC1A, POC1B, POC5, POLR3A, POLR3H, POP1, PPHLN1, PPIA, PPP1R35, PPP2CB, PPP2R1A, PPP2R1B, PPP2R2A, PPP2R3B, PPP2R3C, PRDM15, PRDX1, PRDX2, PRKACA, PRKACB, PRKAR2A, PRKAR2B, PROSER3, PRPS1L1, PSMA4, PSMB2, PSMB3, PSMD2, PTBP1, PXDN, RAB10, RACK1, RAE1, RALY, RAN, RBM14, RBM15, RBM39, RBM8A, RBMXL1, RCBTB1, RCN2, REPIN1, RPGRIP1L, RPL10, RPL10A, RPL11, RPL12, RPL13, RPL15, RPL17, RPL18, RPL18A, RPL19, RPL23, RPL23A, RPL24, RPL26, RPL27, RPL27A, RPL28, RPL29, RPL3, RPL31, RPL34, RPL35, RPL36A, RPL37A, RPL38, RPL39, RPL4, RPL6, RPL7, RPL7A, RPL8, RPLP1, RPLP2, RPS10, RPS11, RPS13, RPS14, RPS15A, RPS17, RPS18, RPS19BP1, RPS2, RPS20, RPS23, RPS24, RPS25, RPS26, RPS27, RPS27L, RPS3, RPS3A, RPS4X, RPS6, RPS8, RPS9, RPSA, RRP1B, RRP7A, RSL1D1, RTTN, S100A8, SACK1D, SACK1H, SASS6, SAXO6, SBSN, SCLT1, SDAD1, SDCCAG8, SERPINB12, SF3B2, SFI1, SFPQ, SHCBP1L, SKP1, SLAIN1, SLAIN2, SLC25A3, SLC25A5, SLC25A6, SLMAP, SMARCA1, SMARCA5, SNRPD2, SNRPF, SNU13, SPATA24, SPICE1, SQOR, SQSTM1, SREK1IP1, SRP14, SSNA1, SSRP1, SSX2IP, STIL, SUGP2, SUPT16H, TBC1D31, TBCCD1, TCEAL4, TCHP, TEX9, TFAM, TGM3, THAP12, THRAP3, TIMM50, TKT, TMPO, TOP2A, TOP2B, TRAF5, TRIM26, TRIM27, TRIM28, TRIM37, TRIM5, TRIM58, TRIM7, TTBK2, TTK, TUBA1A, TUBA1C, TUBA4A, TUBAL3, TUBB, TUBB2A, TUBB2B, TUBB3, TUBB4A, TUBB4B, TUBB6, TUBG1, TUBGCP2, TUBGCP3, TUBGCP4, TUBGCP5, TUBGCP6, TXN, UBAP2L, UBC, UBE2R2, UNC80, USP9X, UTP14A, UTP3, VAPA, VIM, VNN1, VNN2, WDR47, WDR62, WDR76, WDR90, WRAP73, XPO1, XRCC5, XRCC6, YBX1, YTHDC1, YTHDC2, YTHDF3, YWHAB, YWHAE, YWHAG, YWHAH, YWHAQ, YWHAZ, ZBTB24, ZC3HAV1, ZCCHC17, ZFHX3, ZFP62, ZKSCAN8, ZNF107, ZNF273, ZNF317, ZNF468, ZNF512, ZNF57, ZNF574, ZNF594, ZNF638, ZNF696, ZNF7, ZNF770, ZNF775, ZNF777, ZNF791, ZNF865, ZSCAN25

Column: EMS209392-supplement-Table_S3.xlsx-WT_CAP_2-Unnamed_0
Genes (675): AATF, ACACA, ACIN1, ACTB, ACTG2, ACTR1A, ADAR, ADRM1, AKAP9, AKIP1, AKNA, ALB, ALDH18A1, ALMS1, ANKRD26, ANXA1, ARCN1, ARG1, ARRB2, ATAD2, ATAD2B, ATAD3C, ATRX, AURKA, AURKB, BAG2, BANF1, BAZ1B, BBS4, BCLAF1, BICD1, BICD2, BLMH, BMP1, BMS1, BOP1, BTRC, C1orf35, C2CD3, CAD, CALM1, CALML5, CAMK2D, CAMSAP3, CASP14, CAT, CBX1, CBX3, CBX5, CBY1, CCDC102A, CCDC138, CCDC14, CCDC15, CCDC171, CCDC18, CCDC34, CCDC59, CCDC61, CCDC77, CCDC86, CCHCR1, CCP110, CCSAP, CCSER2, CDC14A, CDCA8, CDK5RAP2, CEBPZ, CENPV, CEP104, CEP112, CEP120, CEP128, CEP131, CEP135, CEP152, CEP162, CEP164, CEP170, CEP170B, CEP19, CEP192, CEP20, CEP250, CEP290, CEP295, CEP350, CEP41, CEP43, CEP44, CEP55, CEP57, CEP57L1, CEP63, CEP68, CEP70, CEP72, CEP76, CEP78, CEP83, CEP85, CEP85L, CEP89, CEP95, CEP97, CETN2, CETN3, CFAP20DC, CFAP410, CFAP97, CFL1, CGAS, CHCHD3, CIBAR1, CILK1, CKAP5, CKB, CKMT1A, CLASP1, CLASP2, CNTLN, CNTRL, CNTROB, COBL, COG3, COPA, COPB1, COPB2, COPE, CP, CPAP, CPQ, CPSF1, CPVL, CRBN, CROCC, CSNK1A1, CSPP1, CSTA, CTPS1, CUL4A, CUL4B, CWC15, DCAF7, DCD, DCP1A, DCP1B, DCTN1, DCTN2, DDB1, DDX17, DDX18, DDX21, DDX24, DDX27, DDX39B, DDX3X, DDX41, DDX5, DDX56, DDX6, DHFR, DHPS, DHX15, DHX9, DKC1, DNAH1, DNAH8, DNAJB2, DNAJB8, DNAJC9, DNTTIP2, DPP4, DPP7, DPPA4, DSC1, DSG1, DSP, DYNLL1, DZIP1, DZIP1L, EBNA1BP2, EDC3, EDC4, EEF1A1, EEF1D, EEF2, EFCAB11, EFTUD2, EIF4A1, EIF4A3, EIF5A2, EIF6, ELAVL1, EMD, ENO1, EPB41L5, ERH, EXPH5, FAH, FAM117B, FAM161A, FAU, FBF1, FBL, FBXW11, FLG2, FLNA, FLNC, FMR1, FTSJ3, FXR1, FXR2, GAPDH, GLCCI1, GLYR1, GNAT1, GNB3, GNL2, GNL3, GOLGA3, GTPBP4, H1-2, H2AC20, H2AC21, H2AC4, H2AZ1, H2BC17, H2BC5, H3C1, HAUS1, HAUS2, HAUS3, HAUS4, HAUS5, HAUS6, HAUS7, HAUS8, HDAC1, HEATR1, HERC2, HMGA2, HMMR, HNRNPA1, HNRNPA2B1, HNRNPA3, HNRNPAB, HNRNPC, HNRNPD, HNRNPF, HNRNPH1, HNRNPK, HNRNPL, HNRNPM, HNRNPU, HNRNPUL1, HNRNPUL2, HOXB4, HRNR, HSBP1, HSP90AA1, HSP90AB1, HSPA1A, HSPA5, HSPA8, HSPA9, HSPB1, HSPD1, HSPH1, HYLS1, IFFO1, IFFO2, IGF2BP3, IKZF5, IMP4, IMPDH2, INCENP, IQCB1, IQCC, IRAK1BP1, JUP, KAT7, KATNIP, KIAA0586, KIAA0753, KIAA1328, KIF22, KIF23, KIF24, KIF27, KIF2A, KIF2C, KIF5B, KIF7, KIFC3, KIZ, KLHL9, KMT2A, KNOP1, KPNA2, KPNB1, KRR1, KRT1, KRT10, KRT13, KRT14, KRT16, KRT17, KRT2, KRT3, KRT4, KRT5, KRT6A, KRT6B, KRT77, KRT78, KRT9, LARP7, LASP1, LDHA, LMNA, LMNB1, LRRC1, LRRC45, LRRCC1, LUZP1, MACROH2A1, MACROH2A2, MAGED1, MAK16, MAP6, MAP7D1, MAP7D3, MAP9, MAPRE1, MATR3, MCCC1, MCM3, MCRS1, MDH2, MEIOC, MGAM, MIB1, MIIP, MKI67, MLF2, MNS1, MPHOSPH9, MRPL11, MRPL23, MRPL24, MRPS15, MRPS22, MRPS26, MRPS34, MTA2, MYL6, MYO10, MYPOP, MZT1, MZT2B, NAP1L1, NAT10, NDC1, NDE1, NDEL1, NEDD1, NEK1, NEK2, NEURL4, NIFK, NIN, NKAP, NME7, NOL6, NOP16, NOP2, NOP53, NOP56, NOP58, NPHP4, NPM1, NUCLEOLIN, NUP155, NUP188, NUP210L, NUP214, NUP35, NUP88, NUP98, NUSAP1, ODF2, ODF2L, OFD1, OPA1, OTX2, PABPC3, PARP1, PC, PCBP1, PCCA, PCM1, PCMT1, PCNA, PCNT, PDCD11, PES1, PEX14, PFKP, PFN1, PGAM2, PGAM5, PGK1, PHB2, PHGDH, PHIP, PIBF1, PIDD1, PIP, PKM, PLCG1, PLK1, PLK4, PNMA2, PNN, PNO1, POC1A, POC1B, POC5, POLR3H, POP1, PPAN, PPHLN1, PPP1CA, PPP1R35, PPP2CB, PPP2R1A, PPP2R1B, PPP2R2A, PPP2R3B, PPP2R3C, PRDX1, PRDX2, PRDX6, PRKACA, PRKAR2A, PRKAR2B, PROSER3, PRPF8, PRPS1L1, PSMA4, PSMD2, PTBP1, PWP2, PXDN, RACK1, RAE1, RALY, RBBP4, RBM14, RBM15, RBM39, RBM8A, RBMX, RCBTB1, RCN2, REPIN1, RITA1, RNF168, RNPS1, RPF2, RPGRIP1L, RPL10, RPL10A, RPL11, RPL12, RPL13, RPL14, RPL15, RPL17, RPL18, RPL19, RPL21, RPL22L1, RPL23, RPL23A, RPL24, RPL26, RPL27, RPL27A, RPL28, RPL29, RPL3, RPL31, RPL35, RPL36A, RPL37A, RPL38, RPL39, RPL4, RPL6, RPL7, RPL7A, RPL7L1, RPL8, RPLP1, RPLP2, RPS10, RPS11, RPS13, RPS14, RPS15, RPS15A, RPS16, RPS17, RPS18, RPS19BP1, RPS2, RPS20, RPS23, RPS24, RPS25, RPS26, RPS27, RPS3, RPS3A, RPS4X, RPS6, RPS8, RPS9, RPSA, RRP1B, RRP36, RRP7A, RRP9, RRS1, RSF1, RSL1D1, RTTN, S100A8, SACK1D, SACK1H, SAMD1, SASS6, SAXO6, SBSN, SCLT1, SDAD1, SDCCAG8, SEH1L, SF3B2, SF3B3, SF3B4, SFI1, SFPQ, SKP1, SLAIN1, SLAIN2, SLC25A3, SLC25A5, SLC25A6, SLTM, SMARCA1, SMARCA5, SNRNP200, SNRPB2, SNRPD2, SNRPD3, SNU13, SPATA24, SPATA6, SPICE1, SRSF3, SRSF7, SSNA1, SSRP1, STIL, SUPT16H, SURF6, TASOR2, TBC1D31, TBCCD1, TCEAL4, TCHP, TCOF1, TEDC1, TEX9, TFAM, THAP12, THRAP3, TIMM50, TNRC6A, TOP2A, TOP2B, TPM4, TRA2B, TRAF5, TRAK2, TRIM24, TRIM27, TRIM28, TRIM5, TRIM58, TRIM7, TTBK2, TTLL1, TUBA1A, TUBA1C, TUBA4A, TUBAL3, TUBB, TUBB2A, TUBB2B, TUBB3, TUBB4A, TUBB4B, TUBB6, TUBG1, TUBGCP2, TUBGCP3, TUBGCP4, TUBGCP5, TUBGCP6, TUSC1, TXN, UBC, USP9X, UTP14A, UTP18, VAPA, VIM, VNN1, VNN2, WDR12, WDR3, WDR36, WDR43, WDR46, WDR47, WDR62, WDR76, WDR90, WRAP73, XPO1, XRCC5, XRCC6, YBX1, YTHDC2, YTHDF3, YWHAB, YWHAE, YWHAG, YWHAH, YWHAQ, YWHAZ, ZBTB24, ZC2HC1A, ZC3H18, ZC3H3, ZC3H4, ZC3HAV1, ZFP62, ZNF280C, ZNF468, ZNF512, ZNF564, ZNF574, ZNF7, ZNF770, ZNF775, ZNF777, ZNF813, ZNF865, ZSCAN32

Column: EMS209392-supplement-Table_S3.xlsx-WT_CAP_3-Unnamed_0
Genes (857): AAAS, AATF, ABT1, ACACA, ACIN1, ACP1, ACTB, ACTC1, ACTN1, ACTR1A, ADNP, AHCY, AKAP9, AKIP1, AKNA, ALB, ALDH18A1, ALMS1, ALYREF, AMOT, ANKRD26, ARCN1, ARRB1, ARRB2, ATAD2, ATAD2B, ATP5F1A, ATP5F1B, ATP5F1D, ATRX, AURKA, AURKB, BAG2, BANF1, BASP1, BAZ1B, BAZ2A, BCLAF1, BICD1, BIRC5, BMP1, BMS1, BOP1, BRD1, BRIX1, BRWD3, BSN, BTRC, BYSL, C1QBP, C1orf35, C2CD3, CALM1, CAMK2D, CAMSAP3, CANX, CAPRIN1, CAPZA1, CBX1, CBX2, CBX3, CBX5, CBY1, CCDC102A, CCDC112, CCDC138, CCDC14, CCDC15, CCDC171, CCDC18, CCDC34, CCDC59, CCDC61, CCDC77, CCDC86, CCDC9, CCHCR1, CCP110, CCSAP, CCSER2, CCT2, CCT3, CCT4, CCT6A, CCT8, CDC14A, CDCA5, CDCA7, CDCA8, CDK1, CDK5RAP2, CEBPZ, CENPB, CENPV, CEP104, CEP112, CEP120, CEP128, CEP131, CEP135, CEP152, CEP162, CEP164, CEP170, CEP170B, CEP19, CEP192, CEP20, CEP250, CEP290, CEP295, CEP350, CEP41, CEP43, CEP44, CEP55, CEP57, CEP57L1, CEP63, CEP68, CEP70, CEP72, CEP76, CEP78, CEP83, CEP85, CEP85L, CEP89, CEP95, CEP97, CETN2, CETN3, CFAP20DC, CFAP410, CFAP97, CFL1, CGAS, CHAF1A, CHCHD3, CHD1, CHD4, CIBAR1, CIZ1, CKAP2, CKAP5, CKB, CKMT1A, CLASP1, CLASP2, CLTC, CNTLN, CNTRL, CNTROB, COPA, COPB1, COPB2, COPE, COXFA4, CP, CPAP, CPQ, CPVL, CRBN, CROCC, CSNK1A1, CSPP1, CTBP2, CTPS1, CUL1, CUL4B, CWC15, DBN1, DCAF13, DCAF7, DCD, DCP1A, DCP2, DCTN1, DCTN5, DDB1, DDX10, DDX17, DDX18, DDX21, DDX24, DDX27, DDX39A, DDX3X, DDX41, DDX5, DDX51, DDX52, DDX56, DDX6, DHFR, DHPS, DHX15, DHX9, DKC1, DNAH8, DNAJA1, DNAJA3, DNAJB6, DNAJC9, DNTT, DNTTIP2, DPP4, DSC1, DSG1, DSP, DYNLL1, DZIP1, DZIP1L, EBNA1BP2, EDC3, EDC4, EEF1A1, EEF1D, EEF2, EFTUD2, EHMT2, EIF4A1, EIF4A3, EIF5A, EIF6, ELAVL1, EMD, ENO1, EPB41L5, EPRS1, ERH, EXPH5, FAH, FAM117B, FAM161A, FASN, FAU, FBF1, FBL, FBXW11, FCF1, FLG2, FLNA, FLNB, FLNC, FLOT1, FLOT2, FMR1, FSCN1, FTSJ3, FXR1, FXR2, GAPDH, GATAD2A, GLYR1, GMPS, GNAI2, GNAI3, GNL2, GNL3, GOLGA3, GPC4, GSK3B, GSTP1, GTPBP4, H1-10, H1-2, H2AC20, H2AC21, H2AC4, H2AZ1, H2BC11, H2BC12, H3C1, HAUS1, HAUS2, HAUS3, HAUS4, HAUS5, HAUS6, HAUS7, HAUS8, HBD, HDAC2, HEATR1, HERC2, HMGA1, HMGA2, HMGN2, HMGN3, HMGN5, HMMR, HNRNPA0, HNRNPA1, HNRNPA2B1, HNRNPA3, HNRNPAB, HNRNPC, HNRNPD, HNRNPDL, HNRNPF, HNRNPH2, HNRNPH3, HNRNPK, HNRNPL, HNRNPM, HNRNPR, HNRNPU, HNRNPUL1, HNRNPUL2, HOXA13, HOXB4, HRNR, HSBP1, HSP90AA1, HSP90AB1, HSP90B1, HSPA1A, HSPA2, HSPA5, HSPA8, HSPA9, HSPB1, HSPD1, HSPH1, HYLS1, IFFO1, IFFO2, IGF2BP1, IGF2BP3, IK, IKZF5, ILF2, ILF3, IMMT, IMP3, IMP4, IMPDH2, INCENP, IQCB1, IQCC, IRAK1BP1, JADE1, JUP, KAT7, KATNIP, KDM2A, KIAA0586, KIAA0753, KIAA1328, KIF18A, KIF20A, KIF22, KIF24, KIF27, KIF2A, KIF2C, KIF4A, KIF5B, KIFC3, KIZ, KLHL7, KLHL9, KMT2A, KPNA2, KPNB1, KRI1, KRR1, KRT1, KRT10, KRT14, KRT16, KRT17, KRT2, KRT5, KRT6A, KRT6B, KRT9, LMNA, LMNB1, LMNB2, LRPPRC, LRRC45, LRRCC1, LSR, LUC7L2, LUZP1, MACROH2A1, MACROH2A2, MAD2L1, MAGED1, MAGED2, MAGOH, MAK16, MAP7D3, MAP9, MATR3, MCM2, MCM4, MCM5, MCM6, MCM7, MECP2, MFAP1, MGAM, MIB1, MIIP, MIS18BP1, MKI67, MLF2, MNS1, MPHOSPH10, MPHOSPH8, MPHOSPH9, MRGBP, MRPL11, MRPL23, MRPL24, MRPS22, MRPS25, MRPS27, MRPS34, MRTO4, MST1R, MTA1, MTA2, MYBBP1A, MYL6, MYPOP, MZT1, MZT2B, NAP1L1, NAT10, NCKAP1, NCS1, NDE1, NDEL1, NEDD1, NEK1, NEK2, NES, NEURL4, NGDN, NIFK, NIN, NKAP, NKTR, NME7, NOC2L, NOC4L, NOL10, NOL11, NOL6, NOL7, NOL8, NONO, NOP14, NOP16, NOP2, NOP53, NOP56, NOP58, NPHP4, NPM1, NSA2, NSD2, NUCLEOLIN, NUDC, NUMA1, NUP107, NUP133, NUP155, NUP188, NUP205, NUP210, NUP214, NUP35, NUP58, NUP62, NUP88, NUP93, NUP98, NUSAP1, ODF2, ODF2L, OFD1, OIP5, OTX2, PABPC1, PAICS, PAK1IP1, PARP1, PC, PCBP1, PCBP2, PCCA, PCM1, PCMT1, PCNA, PCNT, PDCD11, PELO, PES1, PEX14, PFKP, PFN1, PGAM2, PGAM5, PGK1, PHB2, PHF14, PHGDH, PHIP, PIBF1, PIDD1, PKM, PLK1, PLK4, PNMA2, PNN, PNO1, POC1A, POC1B, POC5, POGZ, POLDIP3, POLG, POLR2H, POLR2L, POP1, POU5F1, PPAN, PPHLN1, PPIA, PPP1CA, PPP1CB, PPP1R35, PPP2CB, PPP2R1A, PPP2R1B, PPP2R2A, PPP2R3B, PPP2R3C, PRDX1, PRDX2, PRDX6, PRKACA, PRKACB, PRKAR2A, PRKAR2B, PRKDC, PROSER3, PRPF19, PRPF8, PRPS2, PSMC2, PSMD2, PTBP1, PUM2, PUM3, PWP2, PXDN, RAB10, RACGAP1, RACK1, RAD23B, RAE1, RALY, RAN, RBBP4, RBBP5, RBM12B, RBM14, RBM15, RBM19, RBM22, RBM28, RBM34, RBM39, RBM8A, RBMX, RCBTB1, RCC1, RCL1, RCN2, REPIN1, REXO4, RFC3, RIPOR3, RMND5A, RNPS1, RPA1, RPA3, RPF1, RPF2, RPL10, RPL10A, RPL11, RPL12, RPL13, RPL13A, RPL14, RPL15, RPL17, RPL18, RPL18A, RPL19, RPL21, RPL22, RPL22L1, RPL23, RPL23A, RPL24, RPL26, RPL27, RPL27A, RPL28, RPL3, RPL31, RPL32, RPL34, RPL35, RPL36, RPL36A, RPL37A, RPL38, RPL39, RPL4, RPL5, RPL6, RPL7, RPL7A, RPL7L1, RPL8, RPLP0, RPLP1, RPLP2, RPS10, RPS11, RPS13, RPS14, RPS15, RPS15A, RPS16, RPS17, RPS18, RPS19BP1, RPS2, RPS20, RPS23, RPS24, RPS25, RPS26, RPS27, RPS3, RPS3A, RPS4X, RPS6, RPS7, RPS8, RPS9, RPSA, RRP1, RRP12, RRP15, RRP1B, RRP7A, RRP8, RRP9, RRS1, RSF1, RSL1D1, RSL24D1, RTRAF, RTTN, SACK1D, SACK1H, SAFB, SAP18, SARNP, SASS6, SAXO6, SCLT1, SDAD1, SDC1, SDCCAG8, SEC23A, SEH1L, SERBP1, SF3A3, SF3B1, SF3B2, SF3B3, SF3B4, SF3B6, SFI1, SFPQ, SI, SKP1, SLAIN1, SLAIN2, SLC25A3, SLC25A5, SLC25A6, SLMAP, SLTM, SMARCA1, SMARCA5, SMC1A, SMC2, SMC3, SMC4, SMU1, SNRNP200, SNRNP40, SNRPA1, SNRPB2, SNRPD2, SNRPD3, SNRPF, SNU13, SNW1, SPATA24, SPICE1, SRP14, SRSF1, SRSF12, SRSF3, SRSF6, SRSF7, SRSF9, SSNA1, SSRP1, SSX2IP, STAU1, STIL, STIM2, STOML2, STOX1, SUGP2, SUPT16H, SURF6, SUZ12, SYNCRIP, TAGLN2, TARDBP, TBC1D31, TBL3, TCEAL4, TCHP, TCP1, TEX10, TEX9, TFAM, THAP12, THRAP3, TIMM50, TMPO, TOP2A, TOP2B, TPI1, TPX2, TRA2A, TRA2B, TRAF5, TRIM24, TRIM26, TRIM27, TRIM28, TRIM37, TRIM5, TRIM58, TRIM7, TSPYL2, TTBK2, TUBA1A, TUBA1C, TUBA4A, TUBAL3, TUBB, TUBB2A, TUBB2B, TUBB3, TUBB4A, TUBB4B, TUBB6, TUBG1, TUBGCP2, TUBGCP3, TUBGCP4, TUBGCP5, TUBGCP6, TUFM, TUSC1, UBAP2L, UBC, UHRF1, USP9X, UTF1, UTP11, UTP14A, UTP15, UTP18, UTP20, UTP3, UTP4, UTP6, VAPA, VAPB, VIM, VNN1, VNN2, WDR12, WDR3, WDR36, WDR43, WDR46, WDR47, WDR62, WDR75, WDR76, WDR90, WIZ, WRAP73, XPC, XPO1, XRCC5, XRCC6, YBX1, YTHDC1, YTHDC2, YWHAB, YWHAE, YWHAG, YWHAH, YWHAQ, YWHAZ, ZBTB11, ZC3H18, ZCCHC10, ZFP62, ZMYM3, ZNF22, ZNF273, ZNF280C, ZNF320, ZNF326, ZNF420, ZNF468, ZNF512, ZNF574, ZNF7, ZNF770, ZNF775, ZNF777, ZNF81, ZNF865

Column: EMS209392-supplement-Table_S3.xlsx-NIN_KO_CAP_1-Unnamed_0
Genes (495): AATF, ACACA, ACIN1, ACTB, ACTC1, ADGRA3, AHNAK, AKAP9, ALB, ALDOA, ALYREF, ARCN1, ARG1, ATAD2, ATAD2B, ATRX, AURKB, AZGP1, BANF1, BAZ1B, BAZ2A, BCLAF1, BLMH, BMS1, BOP1, BRD1, BRIX1, BYSL, C11orf98, C1QBP, C1orf35, CALM1, CALML5, CASP14, CAT, CBX1, CBX3, CBX5, CCDC137, CCDC59, CCDC61, CCDC86, CDC40, CDCA7, CDCA8, CDSN, CEBPB, CEBPZ, CENPC, CENPV, CFL1, CHCHD3, CHD4, CIZ1, CKB, COPA, COPB1, COPB2, COPE, CP, CPQ, CRBN, CRIM1, CROCC, CSE1L, CST6, CSTA, CTSD, CUL4A, CUL4B, DCAF13, DCAF7, DCD, DDB1, DDX10, DDX18, DDX21, DDX27, DDX39A, DDX3Y, DDX41, DDX5, DDX54, DDX56, DHX15, DHX9, DKC1, DNAH8, DNAJC9, DNTTIP2, DPP4, DSC1, DSC3, DSG1, DSP, DYNLL1, EBNA1BP2, ECM1, EEF1A1, EEF2, EFTUD2, EHMT2, EIF4A1, EIF4A3, EIF5A, EIF6, ELAVL1, EMD, EMG1, ENO1, EPRS1, ERH, FABP5, FAH, FAU, FBL, FLG, FLG2, FTSJ3, FYTTD1, GAPDH, GAR1, GGCT, GNAT1, GNB1, GNL2, GNL3, GSTP1, GTPBP4, H1-10, H1-2, H2AC20, H2AC21, H2AC4, H2AZ1, H2BC12, H3C1, HBA1, HBB, HDAC2, HEATR1, HERC5, HNRNPA1, HNRNPA2B1, HNRNPA3, HNRNPAB, HNRNPC, HNRNPD, HNRNPF, HNRNPH1, HNRNPH3, HNRNPK, HNRNPL, HNRNPM, HNRNPU, HNRNPUL1, HNRNPUL2, HP1BP3, HRNR, HSP90AA1, HSP90AB1, HSPA1A, HSPA5, HSPA8, HSPA9, HSPB1, HSPD1, HSPH1, IGF2BP1, IGF2BP3, IK, ILF2, ILF3, IMMT, IMP3, IMP4, IMPDH2, INCENP, JCHAIN, JUP, KAT7, KBTBD8, KDM2A, KIF23, KPLCE, KPNA2, KPNB1, KRT1, KRT10, KRT12, KRT14, KRT16, KRT17, KRT2, KRT3, KRT4, KRT5, KRT6A, KRT6B, KRT76, KRT77, KRT78, KRT80, KRT9, LGALS3, LGALS7, LMNA, LMNB1, LMNB2, LTF, MACROH2A1, MACROH2A2, MAD2L1, MAGOH, MAK16, MATR3, MCCC1, MFAP1, MGAM, MKI67, MPHOSPH10, MTA2, MUCL1, NAT10, NCBP1, NCCRP1, NGDN, NIFK, NKAPL, NOC2L, NOL11, NOL12, NOL6, NOL7, NOP14, NOP16, NOP2, NOP53, NOP56, NOP58, NPM1, NSD2, NUMA1, NUP155, NUP160, NUP214, NUP62, NUP88, NUP98, NVL, ODF2, PARP1, PBRM1, PC, PCBP1, PCBP2, PCMT1, PCNA, PDCD11, PES1, PFN1, PGAM2, PGAM5, PGK1, PHGDH, PHIP, PIP, PKM, PKP1, PNN, PNO1, POF1B, POLDIP3, POLR2B, POLR2H, POLR3H, PPAN, PPIA, PPP1CB, PPP2R1A, PPP2R2A, PRDX1, PRDX2, PRDX6, PRP4K, PRPF19, PRPF8, PTBP1, PUM3, PWP2, RACGAP1, RAD23B, RAE1, RALY, RAP1B, RBBP4, RBM14, RBM28, RBM39, RBM4, RBM8A, RBMX, RBMXL1, RCL1, REXO4, RNPS1, RP9, RPF2, RPL10, RPL10A, RPL11, RPL12, RPL13, RPL14, RPL15, RPL17, RPL18, RPL19, RPL22, RPL23, RPL23A, RPL24, RPL26, RPL27, RPL27A, RPL28, RPL29, RPL3, RPL31, RPL34, RPL35, RPL36, RPL36A, RPL37A, RPL38, RPL39, RPL4, RPL5, RPL6, RPL7, RPL7A, RPL7L1, RPL8, RPLP0, RPLP1, RPLP2, RPS11, RPS13, RPS14, RPS15, RPS15A, RPS16, RPS17, RPS18, RPS19, RPS19BP1, RPS2, RPS20, RPS23, RPS24, RPS25, RPS26, RPS27, RPS3, RPS3A, RPS4X, RPS5, RPS6, RPS7, RPS8, RPS9, RPSA, RRP12, RRP36, RRP9, RRS1, RSF1, RSL1D1, S100A11, S100A14, S100A8, S100A9, SAFB, SBSN, SDAD1, SDC1, SEC23A, SEC24C, SERPINA12, SERPINB12, SERPINB3, SET, SF3A1, SF3A3, SF3B1, SF3B2, SF3B3, SF3B4, SF3B6, SLC25A3, SLC25A5, SLURP2, SMARCA1, SMARCA5, SMC1A, SMC3, SMU1, SNRNP200, SNRNP40, SNRPA, SNRPA1, SNRPB2, SNRPD2, SNRPD3, SNRPE, SNRPF, SNU13, SNW1, SON, SPOUT1, SRRM2, SRSF10, SRSF3, SRSF7, SSRP1, STAU1, SUGP2, SUPT16H, SUV39H1, SYNCRIP, TARDBP, TBL3, TCP1, TGM1, TGM3, THRAP3, TMC2, TMEM63A, TOP2A, TOP2B, TPI1, TPM4, TRA2A, TRA2B, TRIM24, TRIM28, TRIM5, TRIM7, TUBA1C, TUBA4A, TUBB, TUBB2A, TUBB4A, TUFM, TXN, UBAP2L, UBC, UTF1, UTP11, UTP14A, UTP15, UTP18, UTP20, UTP3, UTP4, UTP6, VDAC1, VDAC2, VIM, VNN1, VNN2, WDR12, WDR18, WDR3, WDR36, WDR43, WDR74, WDR75, WDR76, XRCC5, XRCC6, YBX1, YBX3, YOD1, YTHDC1, YWHAE, YWHAG, YWHAQ, YWHAZ, ZC3H18, ZCCHC10, ZCCHC17, ZNF280C, ZNF326, ZNF512

Column: EMS209392-supplement-Table_S3.xlsx-NIN_KO_CAP_2-Unnamed_0
Genes (491): AATF, ACACA, ACIN1, ACTB, ACTG2, ADAR, AHCY, AHNAK, AKAP8, ALB, ALDOA, ALYREF, ANXA2, ARG1, ARL6IP4, ATAD2, ATAD2B, ATRX, AURKB, AZGP1, BAG2, BANF1, BAZ1B, BAZ2A, BCLAF1, BLMH, BMS1, BOP1, BRD1, BRIX1, BUB3, BYSL, C11orf98, C1orf35, CALM1, CALML3, CALML5, CASP14, CAT, CBX1, CBX3, CBX5, CCDC59, CCDC61, CCDC86, CCT2, CCT3, CCT6A, CCT8, CDC40, CDC5L, CDCA7, CDCA8, CEBPZ, CENPC, CENPV, CFL1, CHCHD3, CHD1, CIZ1, COPA, COPB1, COPB2, COPE, COPG1, CP, CPQ, CRBN, CROCC, CSTA, CUL4A, CWC15, DCAF13, DCAF7, DCD, DDB1, DDX10, DDX17, DDX18, DDX21, DDX27, DDX39B, DDX3Y, DDX41, DDX5, DDX52, DDX56, DEGS1, DHX15, DHX9, DKC1, DNAJC9, DNTTIP2, DPP4, DSC1, DSCAM, DSG1, DSP, DSTN, DYNLL1, EBNA1BP2, EEF1A1, EEF1G, EEF2, EFTUD2, EIF4A1, EIF4A3, EIF5A2, EIF6, ELAVL1, EMD, ENO1, EPB41L5, EPPK1, ERH, EXPH5, FABP5, FAH, FAU, FBL, FLG2, FSCN1, FTSJ3, GAPDH, GAR1, GGCT, GNAT1, GNB1, GNL2, GNL3, GOT1, GPC4, GSTP1, GTPBP4, H1-2, H2AC20, H2AC21, H2AC4, H2AZ1, H2BC17, H2BC5, H3C1, HBB, HBZ, HDAC2, HEATR1, HERC2, HNRNPA1, HNRNPA2B1, HNRNPA3, HNRNPAB, HNRNPC, HNRNPD, HNRNPF, HNRNPH1, HNRNPH3, HNRNPK, HNRNPL, HNRNPM, HNRNPU, HNRNPUL1, HNRNPUL2, HRNR, HSP90AA1, HSP90AB1, HSPA1A, HSPA4L, HSPA5, HSPA8, HSPA9, HSPB1, HSPD1, IGF2BP1, IGF2BP3, ILF2, IMMT, IMP3, IMP4, IMPDH2, INCENP, JUP, KDM2A, KIF23, KPLCE, KPNA2, KPNB1, KRT1, KRT10, KRT14, KRT16, KRT17, KRT2, KRT3, KRT33A, KRT4, KRT5, KRT6A, KRT6B, KRT78, KRT80, KRT9, LDHA, LDHB, LGALS3, LGALS7, LMNA, LMNB1, LMNB2, LPAR1, LYZ, MACROH2A1, MACROH2A2, MAD2L1, MAGOH, MAK16, MATR3, MCCC1, MFAP1, MGAM, MKI67, MPHOSPH10, MRTO4, MTA2, MYO6, NAT10, NCCRP1, NCOR1, NGDN, NIFK, NKAP, NKAPD1, NOC2L, NOL10, NOL11, NOL6, NOL8, NOLC1, NOP16, NOP2, NOP53, NOP56, NOP58, NPM1, NSA2, NSD2, NUCLEOLIN, NUP107, NUP155, NUP210, NUP214, NUP62, NUP88, NUP98, NVL, OTX2, PA2G4, PAICS, PARP1, PC, PCBP1, PCBP2, PCMT1, PCNA, PDCD11, PES1, PFN1, PGAM5, PHGDH, PHIP, PKM, PKP1, PNN, PNO1, POF1B, POLR2A, POLR2H, POLR3H, PPAN, PPIA, PPP1CB, PPP2R1A, PPP2R2A, PRDX1, PRDX2, PRDX6, PRP4K, PRPF19, PRPF8, PTBP1, PUM3, PWP2, RAB10, RACGAP1, RACK1, RAE1, RAI1, RALY, RAN, RBBP4, RBM14, RBM28, RBM39, RBM8A, RBMX, RBMXL1, RCBTB1, RCBTB2, RCL1, REXO4, RNPS1, RP9, RPF2, RPL10, RPL10A, RPL11, RPL12, RPL13, RPL14, RPL15, RPL17, RPL18, RPL19, RPL22, RPL23, RPL23A, RPL24, RPL26, RPL27, RPL27A, RPL28, RPL29, RPL3, RPL31, RPL34, RPL35, RPL35A, RPL36, RPL36A, RPL37A, RPL38, RPL39, RPL4, RPL6, RPL7, RPL7A, RPL7L1, RPL8, RPLP0, RPLP1, RPLP2, RPS10, RPS11, RPS13, RPS14, RPS15, RPS15A, RPS16, RPS17, RPS18, RPS19, RPS19BP1, RPS2, RPS20, RPS23, RPS24, RPS25, RPS26, RPS27, RPS3, RPS3A, RPS4X, RPS5, RPS6, RPS7, RPS8, RPS9, RPSA, RRP1, RRP12, RRP15, RRP9, RRS1, RSF1, RSL1D1, RUVBL1, S100A11, S100A7, S100A8, S100A9, SBSN, SDC1, SEC24C, SERPINB12, SERPINB3, SF3A3, SF3B1, SF3B2, SF3B3, SF3B4, SF3B6, SI, SKP1, SLC25A5, SMARCA1, SMARCA5, SMC1A, SMC3, SMU1, SNRNP200, SNRNP40, SNRPA, SNRPA1, SNRPB2, SNRPD3, SNU13, SNW1, SON, SOX2, SPOUT1, SRSF10, SRSF3, SRSF7, SSRP1, SUGP2, SUPT16H, TARDBP, TBL3, TCHH, TCP1, TGM1, TGM3, THRAP3, TNRC6A, TOP2A, TOP2B, TPI1, TRA2A, TRA2B, TRIM24, TRIM28, TRIM5, TRIM7, TUBA1C, TUBA4A, TUBB, TUBB2B, TUBB4A, TUBG1, TUBGCP2, TXN, UBAP2L, UBC, UBE2N, USP16, UTF1, UTP11, UTP14A, UTP15, UTP18, UTP20, UTP3, UTP4, UTP6, VIM, VNN1, VNN2, WDR12, WDR3, WDR36, WDR43, WDR46, WDR74, WDR75, WDR76, XRCC5, XRCC6, YBX1, YBX3, YOD1, YTHDC1, YTHDF3, YWHAG, YWHAQ, YWHAZ, YY1AP1, ZC3H18, ZCCHC10, ZCCHC17, ZNF280C, ZNF326, ZNF512

Column: EMS209392-supplement-Table_S3.xlsx-NIN_KO_CAP_3-Unnamed_0
Genes (691): AATF, ABT1, ACACA, ACIN1, ACTB, ACTG2, ACTL6A, ADAR, ADNP, AHCY, ALB, ALDOA, ALYREF, APOC3, APOD, AQR, ARCN1, ARG1, ARGLU1, ARL6IP4, ASNS, ASS1, ATAD2, ATAD2B, ATP5F1B, ATP5F1D, ATRX, AURKB, AZGP1, BAG2, BANF1, BAZ1B, BAZ2A, BCAS2, BCLAF1, BIRC5, BMS1, BOP1, BRD1, BRIX1, BRWD1, BUB3, BUD31, BYSL, C11orf98, C1QBP, C1orf35, C5orf24, CALML5, CANX, CASP14, CBX1, CBX3, CBX5, CCAR2, CCDC61, CCDC71, CCDC71L, CCDC86, CCDC9, CCT3, CCT4, CCT5, CCT6A, CCT8, CDC5L, CDCA5, CDCA7, CDCA8, CEBPG, CEBPZ, CENPB, CENPC, CENPN, CENPV, CETN2, CFL1, CHAF1A, CHAF1B, CHCHD3, CHD1, CHD2, CHD4, CHTOP, CIT, CIZ1, CKB, CLIC1, CLTCL1, CMSS1, COIL, COPA, COPB1, COPB2, COPE, COPG1, CP, CPQ, CRBN, CRNKL1, CSDE1, CST6, CSTA, CTBP2, CTCF, CUL4A, CUL4B, CWC15, DBN1, DCAF13, DCAF7, DCD, DDB1, DDX10, DDX17, DDX18, DDX21, DDX27, DDX31, DDX39A, DDX39B, DDX3Y, DDX41, DDX5, DDX50, DDX51, DDX52, DDX54, DDX56, DHX15, DHX30, DHX9, DKC1, DMKN, DNAH8, DNAJB8, DNAJC7, DNAJC9, DNMT3A, DNTTIP2, DPP4, DSC1, DSG1, DSP, DYNLL1, EBNA1BP2, EEF1A1, EEF1G, EEF2, EFTUD2, EHMT1, EHMT2, EIF4A1, EIF4A3, EIF5A2, EIF6, ELAVL1, ELOC, EMD, EMG1, ENO1, EPB41L5, ERH, ESF1, EXOSC10, EXOSC4, FABP5, FAH, FAM193A, FAU, FBL, FLG, FLG2, FLNA, FN1, FSAF1, FTSJ3, FYTTD1, GAPDH, GAR1, GATAD2A, GGCT, GID8, GLYR1, GNAT1, GNB1, GNL2, GNL3, GPATCH4, GPC4, GSTP1, GTPBP4, H1-4, H2AC20, H2AC21, H2AC4, H2AZ1, H2BC17, H2BC5, H3C1, HAT1, HBB, HBZ, HDAC2, HEATR1, HERC2, HMG20A, HMGA1, HMGA2, HNRNPA0, HNRNPA1, HNRNPA2B1, HNRNPA3, HNRNPAB, HNRNPC, HNRNPD, HNRNPDL, HNRNPF, HNRNPH1, HNRNPH3, HNRNPK, HNRNPL, HNRNPM, HNRNPR, HNRNPU, HNRNPUL1, HNRNPUL2, HOXA13, HOXB4, HP1BP3, HRNR, HSP90AA1, HSP90AB1, HSP90B1, HSPA1A, HSPA5, HSPA8, HSPA9, HSPB1, HSPD1, HSPH1, IGF2BP1, IGF2BP3, IK, ILF2, ILF3, IMMT, IMP3, IMP4, IMPDH2, INCENP, ING5, ISY1, JCHAIN, JUP, KAT7, KDM2A, KDM5B, KHSRP, KIF14, KIF18A, KIF23, KMT2A, KMT5C, KPNA2, KPNB1, KRI1, KRR1, KRT1, KRT10, KRT14, KRT16, KRT17, KRT2, KRT5, KRT6A, KRT6B, KRT78, KRT80, KRT9, LACRT, LAS1L, LMNA, LMNB1, LMNB2, LOC102724594, LRPPRC, LYZ, MACROH2A1, MACROH2A2, MAD2L1, MAGOH, MAK16, MATR3, MCCC1, MCCC2, MCM2, MCM3, MCM5, MCM7, MDH2, MEAF6, MECP2, MFAP1, MGAM, MIS18BP1, MKI67, MPHOSPH10, MRPL11, MRPL47, MRTO4, MTA1, MTA2, MTA3, MTHFD1, MUCL1, MYBBP1A, MYL6, NAP1L1, NASP, NAT10, NCBP1, NES, NGDN, NHP2, NIFK, NIP7, NIPBL, NKAP, NKAPD1, NKRF, NKTR, NLE1, NOC2L, NOC3L, NOC4L, NOL10, NOL11, NOL6, NOL7, NOL8, NOLC1, NONO, NOP14, NOP16, NOP2, NOP53, NOP56, NOP58, NPM1, NSA2, NSD2, NUCLEOLIN, NUMA1, NUP107, NUP133, NUP155, NUP160, NUP205, NUP210, NUP214, NUP35, NUP62, NUP88, NUP93, NUP98, NVL, ODF2, OTX2, PA2G4, PABPC1, PAICS, PAM, PARN, PARP1, PBRM1, PC, PCBP1, PCBP2, PCMT1, PCNA, PDCD11, PEBP1, PEG10, PELP1, PES1, PFN1, PGAM2, PGAM5, PGK1, PHF14, PHGDH, PHIP, PINX1, PIP, PKM, PLRG1, PNN, PNO1, POGZ, POLDIP3, POLR2A, POLR2B, POLR2C, POLR2E, POLR2H, POLR3H, PPAN, PPIA, PPIL1, PPP1CA, PPP1CB, PPP2CB, PPP2R1A, PPP2R2A, PRDX1, PRDX2, PRDX6, PRH1, PRKDC, PRKRA, PRPF19, PRPF8, PSMD2, PTBP1, PUM3, PWP2, RAB10, RACGAP1, RACK1, RAD23B, RAE1, RAI1, RALY, RAN, RANBP1, RANGAP1, RBBP4, RBM12B, RBM14, RBM19, RBM22, RBM28, RBM34, RBM39, RBM4, RBM8A, RBMX, RBMXL1, RBPMS2, RCBTB1, RCC2, RCL1, RCN2, REXO4, RFC3, RFC4, RNPS1, RP9, RPA1, RPA2, RPF1, RPF2, RPL10, RPL10A, RPL11, RPL12, RPL13, RPL14, RPL15, RPL17, RPL18, RPL18A, RPL19, RPL21, RPL22, RPL23, RPL23A, RPL24, RPL26, RPL27, RPL27A, RPL28, RPL3, RPL30, RPL31, RPL32, RPL34, RPL35, RPL35A, RPL36, RPL36A, RPL37A, RPL38, RPL39, RPL4, RPL5, RPL6, RPL7, RPL7A, RPL7L1, RPL8, RPL9, RPLP0, RPLP1, RPLP2, RPS10, RPS11, RPS12, RPS13, RPS14, RPS15, RPS15A, RPS16, RPS17, RPS18, RPS19, RPS19BP1, RPS2, RPS20, RPS23, RPS24, RPS25, RPS26, RPS27, RPS28, RPS3, RPS3A, RPS4X, RPS5, RPS6, RPS7, RPS8, RPS9, RPSA, RRP1, RRP12, RRP15, RRP36, RRP7A, RRP9, RRS1, RSF1, RSL1D1, RUVBL1, SAFB, SAFB2, SAP18, SARNP, SBSN, SCAF1, SDC1, SDC2, SEC24C, SENP3, SERPINB12, SF3A1, SF3A2, SF3A3, SF3B1, SF3B2, SF3B3, SF3B4, SF3B6, SFPQ, SKP1, SLC25A3, SLC25A5, SLC25A6, SMARCA1, SMARCA5, SMC1A, SMC3, SMC5, SMU1, SNRNP200, SNRNP40, SNRNP70, SNRPA, SNRPA1, SNRPB2, SNRPD2, SNRPE, SNU13, SNW1, SON, SOX2, SPOUT1, SPTAN1, SRPK3, SRRM2, SRSF1, SRSF10, SRSF3, SRSF5, SRSF7, SRSF9, SSB, SSRP1, STAU1, STAU2, SUGP2, SUPT16H, SURF6, SUV39H1, SUV39H2, SYNCRIP, TARDBP, TASOR, TBL3, TCOF1, TCP1, TGM3, THRAP3, TNPO1, TOP1, TOP2A, TOP2B, TPI1, TPR, TRA2A, TRA2B, TRAPPC13, TRIM24, TRIM28, TRIM5, TRIM7, TRPM3, TSPYL2, TUBA1C, TUBA4A, TUBB, TUBB2A, TUBB4A, TUBGCP3, U2AF2, U2SURP, UBAP2L, UBC, UBE2D3, UCHL1, URB1, URB2, UTF1, UTP11, UTP14A, UTP15, UTP18, UTP20, UTP23, UTP3, UTP4, UTP6, VDAC1, VIM, VNN1, VNN2, WDR12, WDR18, WDR3, WDR36, WDR43, WDR46, WDR74, WDR75, WDR76, XAB2, XPC, XPO1, XRCC5, XRCC6, XRN2, YBX1, YBX3, YTHDC1, YTHDF1, YWHAB, YWHAE, YWHAQ, YWHAZ, ZC3H14, ZC3H18, ZCCHC10, ZCCHC17, ZMAT2, ZMYM3, ZNF280C, ZNF326, ZNF512, ZNF518B, ZNF800
